Gene lists read by software from the paper's tables and supplementary files (Rummagene). Names were converted to human gene symbols, whatever the organism studied; row order is not kept.

Genes (5): HDAC1, HDAC2, HDAC4, HDAC5, HDAC3
Column: RA-014-D4RA01672F.nxml--Compound

Genes (5): HDAC9, HDAC11, HDAC8, HDAC7, HDAC6
Column: RA-014-D4RA01672F.nxml--Compound_1

Paper: PMC11027041
